Paper: PMC11872380
Gene lists read by software from the paper's tables and supplementary files (Rummagene). Names were converted to human gene symbols, whatever the organism studied; row order is not kept.

Column: OS-17-922-s005.csv--exposure
Genes (59): ADM, AOC2, AQP3, ARID5B, ATF3, AVIL, BAG3, BCL3, BEND5, BIRC7, BMAL1, CAMK2N1, CCNG2, CD300C, CHPF2, DAPK2, DDIT4, DHRS13, DUSP1, ELL, GADD45B, GPX7, GRPEL1, HAGHL, HMGB2, IRF1, ISM1, JUNB, KLF11, KLF9, MIDN, MKNK2, MYLIP, NFIL3, NINJ1, NPAS2, NT5E, PDK1, PER2, PFKFB3, PFKFB4, PHC2, PLD6, PPP1R15A, RAB20, RHOB, SESN2, SREBF1, STX11, TAMALIN, THRA, TLE2, TNFAIP6, TREM1, TRIB1, TRIB3, TSPAN2, VEGFA, VPS37B
